Gene lists read by software from the paper's tables and supplementary files (Rummagene). Names were converted to human gene symbols, whatever the organism studied; row order is not kept.

Genes (246): A4GALT, ABLIM3, ACKR1, ADAM12, ADIPOR1, AGBL3, AHSP, ALAS2, AMPH, ANK1, ANKRD22, ANKRD35, ANKRD9, AQP1, AQP10, ARG1, ARG2, ARHGEF12, ARHGEF37, ATP1B2, B3GALT2, BBOF1, BCL2L1, BPGM, C19orf33, C1orf116, CA1, CA2, CACNG8, CALD1, CCL23, CD177, CEP295NL, CETP, CFAP298-TCP10L, CFH, CHPT1, CIMAP2, CLEC1B, CLEC2L, CLU, CMBL, CMTM5, CTSE, CXXC4, DAB1, DCAF12, DEPP1, DGKK, DMKN, DMTN, DNMT3B, DYRK3, E2F2, EGF, EPB42, ESPN, FAM20A, FAXDC2, FBXO7, FECH, FEZ1, FFAR3, FKBP8, FRMD4A, GATA1, GFI1B, GGT5, GLRX5, GMPR, GP1BA, GP6, GP9, GPR146, GPR84, GSPT1, GUK1, GYPA, GYPB, GYPC, HAGH, HBA1, HBA2, HBD, HBM, HBQ1, HEMGN, HLA-DRB3, HLA-F, HSPA1A, HSPA1B, IFI27, IFIT1B, IFITM3, IGF2BP2, IL33R, IL34, INHBB, ITGA2B, ITGB3, ITGB5, ITLN1, KANK2, KEL, KLC3, KLHDC8A, KRT1, LAMA2, LCNL1, LILRB5, LRRC2, LRRC26, LRRN3, LTBP1, LTK, MAOA, MARCHF8, MFSD2B, MFSD6L, MIMS2, MMP1, MMRN1, MPP1, MXI1, MYCT1, MYL4, MYL9, NEDD4L, NELFE, NFIB, NFIX, NPIPB2, NPRL3, NRARP, NRGN, ODAD4, OSBP2, PAQR9, PBX1, PCGF5, PCSK6, PCYT1B, PDE2A, PF4, PF4V1, PINK1, PLAAT5, PLEK2, PLOD2, PLXNB3, PPARG, PPBP, PRKAR2B, PROS1, PRSS33, PRSS41, PRTN3, PTGFR, PTPRF, PTPRM, PTPRN, RAB6B, RAP1GAP, RBM38, RHAG, RHD, RILP, RIPOR3, RNF10, RNF152, RNF182, RORC, RSAD2, RUNDC3A, SACK1A, SAMD14, SCART1, SEC14L4, SEC14L5, SELENBP1, SELENOP, SELP, SFRP2, SGIP1, SHISA7, SLC14A1, SLC22A23, SLC25A37, SLC25A39, SLC38A5, SLC4A1, SLC4A10, SLC6A19, SLC6A8, SLC6A9, SLC8A3, SLFN14, SMIM1, SMIM24, SMIM5, SMOX, SNCA, SOX6, SPARC, SPTA1, SPTB, STRADB, SYTL4, TAL1, TAP2, TENT5C, TESC, TFF3, TFPI, TGFB1I1, TGM2, THBS1, THEM5, TLCD4, TMC5, TMCC2, TMEM158, TMEM40, TMEM67, TMIGD3, TMOD1, TMT1B, TNNT1, TNS1, TRAPPC3L, TREML1, TRIM27, TRIM58, TSPAN5, TSPO2, TUBA8, TUBB, TUBB2A, UBB, UBXN6, VEPH1, VIL1, XK, YBX3, YPEL4, ZNF608
Column: rmdopen-12-3-s002.docx-3-Gene

Genes (314): AAMDC, ABCA13, ACHE, ACKR1, ADAMTS1, ADGRB2, AGAP1, AHSP, ALAS2, AMPH, ANK1, ANKRD22, ANKRD35, ANKRD9, APBA1, APOBEC3A, AQP1, AQP10, ARG1, ARG2, ASGR2, ATP1B2, ATP5F1E, ATP5ME, AZU1, BBLN, BCAT1, BEND7, BEX3, BLOC1S1, BLVRB, BPGM, BPI, C4BPA, C8orf88, C9orf78, CA1, CA4, CACNA2D2, CALD1, CAMP, CARD16, CD177, CDC34, CDC42BPA, CEACAM6, CEACAM8, CEP295NL, CETP, CHIT1, CHMP3, CHPT1, CITED4, CLEC2L, CLEC3B, CLU, CMBL, CMPK2, CMTM2, CMTM5, CNGA4, COL17A1, COX6B1, CR1L, CRYM, CSTA, CTDSPL, CTNNAL1, CTSG, CYBA, DEFA3, DEFA4, DKK3, DMKN, DMTN, DNAAF11, DOCK6, DPCD, DPM2, DRC1, EBF4, EGFL7, ELANE, ELOB, EMID1, EPB42, EPSTI1, ERBB2, ERFE, EXOC3L1, FAM20A, FCGR1A, FEZ1, FHL2, FIS1, FLACC1, FOXO3, GABBR1, GATA1, GBP6, GFPT2, GFUS, GJB6, GLRX5, GMPR, GNG11, GNG8, GP9, GPR146, GRIN3B, GRM2, GSDMA, GSTM5, GUK1, GYPA, GYPB, GYPC, H1-2, H2AC8, H2AJ, H2BC17, H3C4, H4C3, H4C4, HACD1, HBA1, HBA2, HBD, HBM, HBQ1, HEMGN, HEPACAM2, HERC5, HLA-DPA1, HLA-DRB3, HMBOX1, HORMAD1, HP, HRK, HSPB1, HTRA1, HTRA3, IFI44, IFI44L, IFI6, IFIT1, IFIT1B, IFIT3, IFITM3, IGF2BP2, IL10, INHBA, INSC, ISG15, ITGA2B, KANK2, KEL, KIR2DL3, KLF1, KLHDC8A, LCN2, LCNL1, LDLRAD2, LGALS1, LILRA5, LINGO2, LIPN, LTF, MAB21L3, MAOA, MAP1A, MCEMP1, MILR1, MIMS2, MMP23B, MMP8, MMP9, MPL, MPO, MS4A4A, MSRB2, MX1, MXI1, MYL4, MYL6, MYL9, MYO10, MYOM2, MZB1, NAA38, NDUFA1, NDUFA13, NDUFA3, NFIA, NFIX, NICOL1, NINL, NOG, NRGN, NUDT4, NUP210L, OASL, OLAH, OLR1, ORM1, OSBP2, OSBPL6, OST4, PAGE2B, PAQR9, PCOLCE2, PET100, PF4, PF4V1, PGLYRP1, PI3, PLEK2, PODN, POU5F2, PPARG, PPBP, PPP1R14A, PPP1R17, PRDX6, PROS1, PROX2, PRTN3, PTGFR, PTGR1, PTPRN, RAB13, RAB6B, RBM38, RETN, RHAG, RHCE, RIOK3, RNASE1, RNASE2, RNASE3, RNF208, ROMO1, RPH3A, RSAD2, RSPH6A, RSPH9, RUNDC3A, S100A12, S100A6, S100A8, S100A9, S100P, SAMD14, SCGB1C1, SCN9A, SDSL, SELENBP1, SELP, SERF2, SEZ6L, SGIP1, SIAH2, SIGLEC1, SLC14A1, SLC25A39, SLC4A1, SLC4A10, SLC4A3, SLC6A8, SLC6A9, SLFN14, SLPI, SMIM1, SNCA, SOX6, SPTA1, SPTB, SUCNR1, SYTL4, TAL1, TAP1, TARM1, TENT5C, TGFB1I1, THBS1, THEM5, TICAM2, TIFAB, TIMP1, TLCD4, TMC4, TMC5, TMEM158, TMEM40, TMOD1, TMT1B, TNFAIP6, TNNI2, TNNT1, TRAPPC5, TREML1, TRIM17, TRIM58, TRIM6, TROAP, TSPO2, UBA52, UBXN6, UQCR11, WASF1, XK, XKRX, ZNF429, ZNF608
Column: rmdopen-12-3-s002.docx-4-Gene

Genes (114): A4GALT, ABLIM3, ADIPOR1, ARHGEF12, ARHGEF37, BBOF1, BCL2L1, C19orf33, C1orf116, CA2, CACNG8, CCL23, CLEC1B, CTSE, DCAF12, DEPP1, DYRK3, E2F2, EGF, ESPN, FAXDC2, FBXO7, FECH, FFAR3, FKBP8, FRMD4A, GFI1B, GGT5, GP1BA, GP6, GPR84, GSPT1, HAGH, HSPA1A, HSPA1B, IFI27, IL33R, IL34, INHBB, ITGB3, ITGB5, ITLN1, KLC3, KRT1, LILRB5, LRRC2, LTBP1, MARCHF8, MFSD2B, MFSD6L, MMP1, MMRN1, MPP1, MYCT1, NEDD4L, NELFE, NFIB, NPIPB2, NPRL3, NRARP, ODAD4, PBX1, PCGF5, PCSK6, PCYT1B, PDE2A, PINK1, PLAAT5, PLOD2, PLXNB3, PRKAR2B, PRSS33, PRSS41, PTPRF, RAP1GAP, RHD, RILP, RIPOR3, RNF10, RNF152, RNF182, SACK1A, SEC14L4, SEC14L5, SELENOP, SFRP2, SHISA7, SLC22A23, SLC25A37, SLC38A5, SLC6A19, SLC8A3, SMIM24, SMIM5, SMOX, SPARC, STRADB, TESC, TFF3, TFPI, TGM2, TMCC2, TMIGD3, TNS1, TRAPPC3L, TRIM27, TSPAN5, TUBA8, TUBB2A, UBB, VEPH1, VIL1, YBX3, YPEL4
Column: rmdopen-12-3-s002.docx-5-Upregulated_DEGs

Genes (106): ACKR1, AHSP, ALAS2, AMPH, ANK1, ANKRD22, ANKRD35, ANKRD9, AQP1, AQP10, ARG1, ARG2, ATP1B2, BPGM, CA1, CALD1, CD177, CEP295NL, CETP, CHPT1, CLEC2L, CLU, CMBL, CMTM5, DMTN, EPB42, FAM20A, GATA1, GLRX5, GMPR, GP9, GPR146, GUK1, GYPA, GYPB, GYPC, HBA1, HBA2, HBD, HBM, HBQ1, HEMGN, IFIT1B, IFITM3, IGF2BP2, ITGA2B, KANK2, KEL, KLHDC8A, MAOA, MIMS2, MXI1, MYL4, MYL9, NFIX, NRGN, OSBP2, PAQR9, PF4, PF4V1, PLEK2, PPARG, PPBP, PROS1, PRTN3, PTGFR, PTPRN, RAB6B, RBM38, RHAG, RSAD2, RUNDC3A, SAMD14, SELENBP1, SELP, SGIP1, SLC14A1, SLC25A39, SLC4A1, SLC6A8, SLC6A9, SLFN14, SMIM1, SNCA, SOX6, SPTA1, SPTB, SYTL4, TAL1, TENT5C, TGFB1I1, THBS1, THEM5, TLCD4, TMC5, TMEM158, TMEM40, TMOD1, TMT1B, TNNT1, TREML1, TRIM58, TSPO2, UBXN6, XK, ZNF608
Column: rmdopen-12-3-s002.docx-5-Upregulated_DEGs_1

Genes (175): AAMDC, ABCA13, ACHE, APOBEC3A, ASGR2, ATP5F1E, ATP5ME, AZU1, BBLN, BCAT1, BEND7, BEX3, BLOC1S1, BLVRB, BPI, C4BPA, C8orf88, C9orf78, CA4, CAMP, CARD16, CDC34, CDC42BPA, CEACAM6, CEACAM8, CHIT1, CHMP3, CITED4, CLEC3B, CMPK2, CMTM2, CNGA4, COL17A1, COX6B1, CR1L, CRYM, CSTA, CTDSPL, CTNNAL1, CTSG, CYBA, DEFA3, DEFA4, DNAAF11, DOCK6, DPCD, DPM2, DRC1, EGFL7, ELANE, ELOB, EMID1, EPSTI1, ERFE, EXOC3L1, FCGR1A, FHL2, FIS1, FLACC1, FOXO3, GBP6, GFUS, GJB6, GNG11, GNG8, GRIN3B, GSTM5, H1-2, H2AC8, H2AJ, H2BC17, H3C4, H4C3, H4C4, HACD1, HEPACAM2, HERC5, HMBOX1, HORMAD1, HP, HRK, HSPB1, HTRA1, HTRA3, IFI44, IFI44L, IFI6, IFIT1, IFIT3, IL10, INHBA, INSC, ISG15, KLF1, LCN2, LGALS1, LILRA5, LIPN, LTF, MAB21L3, MAP1A, MCEMP1, MILR1, MMP8, MMP9, MPL, MPO, MS4A4A, MSRB2, MX1, MYL6, MYO10, MZB1, NAA38, NDUFA1, NDUFA13, NDUFA3, NFIA, NICOL1, NUDT4, NUP210L, OASL, OLAH, OLR1, ORM1, OSBPL6, OST4, PAGE2B, PCOLCE2, PET100, PGLYRP1, PI3, POU5F2, PPP1R14A, PRDX6, PTGR1, RAB13, RETN, RHCE, RIOK3, RNASE1, RNASE2, RNASE3, RNF208, ROMO1, RPH3A, RSPH6A, RSPH9, S100A12, S100A6, S100A8, S100A9, S100P, SCGB1C1, SCN9A, SDSL, SERF2, SIAH2, SIGLEC1, SLPI, SUCNR1, TAP1, TARM1, TICAM2, TIMP1, TMC4, TNFAIP6, TNNI2, TRAPPC5, TRIM6, TROAP, UBA52, UQCR11, WASF1, ZNF429
Column: rmdopen-12-3-s002.docx-5-Upregulated_DEGs_2

Genes (11): AZU1, CEACAM8, CTSG, DEFA4, ELANE, FOLR3, LCN2, LTF, MDGA1, PPP1R11, RNASE3
Column: rmdopen-12-3-s002.docx-6-Gene

Paper: PMC13636333
